Paper: PMC11257592 (part 3 of 3)
Source: Rummagene, which extracts columns of genes from supplementary tables. Genes are given as human symbols even where the study used another organism, and not in the table's order.

Column: media-2.xlsx-10_Cortex_SexComb_DMRs-ENSEMBL
Genes (302): A4GALT, ABCG1, ACADVL, ADAM12, ADCY5, ADGRA1, ADGRA3, ADGRB1, ADGRD1, ADGRE5, ADGRG1, ADGRL1, AFF3, AGAP1, AJAP1, AMT, ANKRD44, ARHGAP20, ARHGAP26, ARHGAP45, ARK2C, ARSG, ATP13A5, ATP2B2, ATP5MF-PTCD1, ATP9A, ATXN1, B3GNT6, BAIAP2, BARD1, BATF, BCAS3, BCOR, BHLHA9, BPIFA2, BRF1, BTNL8, C1QL2, C1QTNF8, C5AR2, CABP7, CACNA1C, CACNG2, CADM3, CAMK2G, CAMKK1, CAMTA1, CARM1, CBFA2T3, CBLN2, CBX7, CCND3, CD8B2, CDC42BPB, CDH22, CDIN1, CEP170B, CHRNA2, CHST10, CIT, CLDN23, CLDN4, CLSTN3, CLVS1, CNPY1, COL1A1, COL8A2, CPXM2, CRNKL1, CSF1, CSMD1, CST7, CTDP1, CTIF, CUBN, CXCR5, CYB5B, CYP26C1, CYTIP, DAB2IP, DACT2, DCANP1, DCLK1, DHRS3, DIAPH3, DIP2C, DKK3, DNAH9, EEIG1, EGFLAM, EHD2, EIF3H, ENOSF1, ENTR1, EPHX1, ERCC6L2, FBRSL1, FBXW11, FGF8, FGFR1, FGFR3, FLNA, FUBP3, FUT1, FZD9, GABRG3, GAS1, GDF10, GID8, GJD3, GJD4, GNA12, GNAO1, GPATCH1, GRIA1, GRIK2, GSC, HBEGF, HDAC11, HDIP1, HECW1, HOXA3, HRH2, HS6ST1, HSF5, HTR3B, IAH1, IGDCC3, IGF2, IL2RB, IL6R, IPO8, IQSEC1, IRAK1BP1, ISLR, ITGB2, JAKMIP1, KCNG2, KCNG4, KCNQ1, KCTD14, KIF1A, KIF26A, KLHL25, LDLRAD3, LEPR, LETM2, LHX2, LINGO1, LMO3, LMTK3, LPIN1, LRIT1, LRP5, LRRC14B, LRRC71, LRRC74A, LRRIQ1, LYPD6, LYZL1, MACIR, MANF, MAP3K19, MAP7D2, MARCHF6, MCF2L, MCM3AP, ME3, MED13L, MFSD6L, MICAL2, MISP, MKNK1, MPO, MPPED1, MPPED2, MPZL1, MTHFR, MYCL, MYO5A, NAT16, NCBP3, NCOR2, NDN, NEURL3, NFRKB, NKD1, NLRP1, NOL3, NOLC1, NRG3, NTRK3, OPRD1, OR1J2, OSR1, OTOF, OTX1, PALLD, PAQR8, PAX5, PAX6, PAX7, PCDHB6, PCDHGB1, PIDD1, PIK3CG, PIP5KL1, PLD5, PLEKHA2, PLEKHA7, PLPP2, PLXNA4, POMC, PPARGC1A, PRDM9, PREX1, PRKAG2, PRKCA, PRR11, PRR5, PRTFDC1, PTCH1, QPRT, RAPGEF1, RASGRP4, RBFOX3, RBM47, RESF1, RHOBTB2, RIMBP2, RNF24, RNGTT, ROR1, RRAD, SBK3, SDK1, SEC61G, SERPINE2, SFXN1, SGSM2, SH3PXD2A, SHE, SIRPA, SLC17A6, SLC1A2, SLC2A1, SLC37A3, SLC7A5, SLC8A2, SLC8B1, SLFN12, SMIM38, SNCB, SNX8, SORBS1, SPACA1, SPESP1, SPRY4, SQOR, ST6GALNAC1, STON2, SYP, SYT3, TAFA5, TCF3, TCF4, TESC, TEX14, TLE2, TMEM132E, TMEM184A, TMEM86B, TMEM94, TMPRSS6, TMTC4, TNK2, TRAF2, TRIM71, TRIOBP, TSLP, TSPAN18, TYROBP, U2AF2, UBE2O, USP11, USP6NL, UTF1, UTP6, VAC14, WDR27, WNT3A, WNT9A, XKR6, YIPF6, ZCCHC18, ZFHX3, ZMIZ1, ZMYND8, ZNF407, ZNF541, ZNF563, ZNF714

Column: media-2.xlsx-10_Cortex_SexComb_DMRs-geneSymbol
Genes (304): A4GALT, ABCG1, ACADVL, ADAM12, ADCY5, ADGRA1, ADGRA3, ADGRB1, ADGRD1, ADGRE5, ADGRG1, ADGRL1, AFF3, AGAP1, AJAP1, AMT, ANKRD44, ARHGAP20, ARHGAP26, ARHGAP45, ARK2C, ARSG, ATP13A5, ATP2B2, ATP5MF-PTCD1, ATP9A, ATXN1, B3GNT6, BAIAP2, BARD1, BATF, BCAS3, BCOR, BHLHA9, BPIFA2, BRF1, BTNL8, C1QL2, C1QTNF8, C5AR2, CABP7, CACNA1C, CACNG2, CADM3, CAMK2G, CAMKK1, CAMTA1, CARM1, CBFA2T3, CBLN2, CBX7, CCND3, CD8B2, CDC42BPB, CDH22, CDIN1, CEP170B, CHRNA2, CHST10, CIT, CLDN23, CLDN4, CLSTN3, CLVS1, CNPY1, COL1A1, COL8A2, CPXM2, CRNKL1, CSF1, CSMD1, CST7, CTDP1, CTIF, CUBN, CXCR5, CYB5B, CYP26C1, CYTIP, DAB2IP, DACT2, DCANP1, DCLK1, DHRS3, DIAPH3, DIP2C, DKK3, DNAH9, EEIG1, EGFLAM, EHD2, EIF3H, ENOSF1, ENTR1, EPHX1, ERCC6L2, FBRSL1, FBXW11, FGF8, FGFR1, FGFR3, FLNA, FUBP3, FUT1, FZD9, GABRG3, GAS1, GDF10, GID8, GJD3, GJD4, GNA12, GNAO1, GPATCH1, GRIA1, GRIK2, GSC, HBEGF, HDAC11, HDIP1, HECW1, HOXA3, HRH2, HS6ST1, HSF5, HTR3B, IAH1, IGDCC3, IGF2, IL2RB, IL6R, IPO8, IQSEC1, IRAK1BP1, ISLR, ITGB2, JAKMIP1, KCNG2, KCNG4, KCNQ1, KCTD14, KIF1A, KIF26A, KLHL25, LDLRAD3, LEPR, LETM2, LHX2, LINGO1, LMO3, LMTK3, LPIN1, LRIT1, LRP5, LRRC14B, LRRC71, LRRC74A, LRRIQ1, LYPD6, LYZL1, MACIR, MANF, MAP3K19, MAP7D2, MARCHF6, MCF2L, MCM3AP, ME3, MED13L, MFSD6L, MICAL2, MISP, MKNK1, MPO, MPPED1, MPPED2, MPZL1, MTCL3, MTHFR, MYCL, MYO5A, NAT16, NCBP3, NCOR2, NDN, NEURL3, NFRKB, NKD1, NLRP1, NOL3, NOLC1, NRG3, NTRK3, OPRD1, OR1J2, OSR1, OTOF, OTX1, PALLD, PAQR8, PAX5, PAX6, PAX7, PCDHB6, PCDHGB1, PIDD1, PIK3CG, PIP5KL1, PLD5, PLEKHA2, PLEKHA7, PLPP2, PLXNA4, POMC, PPARGC1A, PRDM9, PREX1, PRKAG2, PRKCA, PRR11, PRR5, PRTFDC1, PTCH1, QPRT, RAPGEF1, RASGRP4, RBFOX3, RBM47, RESF1, RHOBTB2, RIMBP2, RNF24, RNGTT, ROR1, RRAD, SBK3, SDK1, SEC61G, SERPINE2, SFXN1, SGSM2, SH3PXD2A, SHE, SIRPA, SLC17A6, SLC1A2, SLC2A1, SLC37A3, SLC7A5, SLC8A2, SLC8B1, SLFN12, SMIM38, SNCB, SNX8, SORBS1, SPACA1, SPESP1, SPRY4, SQOR, ST6GALNAC1, STON2, SYP, SYT3, TAFA5, TCF3, TCF4, TESC, TEX14, TLE2, TMEM132E, TMEM184A, TMEM86B, TMEM94, TMPRSS6, TMTC4, TNK2, TRAF2, TRIM71, TRIOBP, TSLP, TSPAN18, TYROBP, U2AF2, UBE2O, USP11, USP6NL, UTF1, UTP6, VAC14, VN1R3, WDR27, WNT3A, WNT9A, XKR6, YIPF6, ZCCHC18, ZFHX3, ZMIZ1, ZMYND8, ZNF407, ZNF541, ZNF563, ZNF714

Column: media-2.xlsx-12_Cortex_Male_DMRs-ENSEMBL
Genes (692): ABCB9, ABL2, ABR, ABTB3, ACKR3, ACOT7, ACTL7B, ACTL8, ACTRT2, ADAM33, ADAMTS17, ADAMTS2, ADAMTSL2, ADARB1, ADARB2, ADCY9, ADCYAP1R1, ADGRA2, ADGRB1, ADGRD2, ADGRE1, ADGRL4, AFAP1, AGAP1, AGAP3, AGPAT4, AHDC1, AJAP1, AK8, AKAP8, ALG10, ALPK1, ALPL, ANAPC10, ANAPC7, ANKHD1-EIF4EBP3, ANKRD17, ANKRD23, ANKRD33B, ANKRD62, ANKS1A, ANKS1B, ANO6, ANXA2, APBB1, APBB1IP, APOL4, ARHGAP20, ARHGAP26, ARHGAP31, ARHGEF17, ARHGEF19, ARHGEF6, ARNT2, ARPP21, ARSI, ASAP2, ASB18, ASCC3, ASIC1, ASPNAT, ASTN2, ATL2, ATP11A, ATP13A5, ATP2B2, ATP5MJ, ATP6V0A1, ATP6V1E1, ATRNL1, AZGP1, BANP, BARD1, BASP1, BAZ2B, BCL11A, BCL11B, BHLHA9, BICRA, BIN1, BIRC6, BMAL1, BNIP5, BPHL, BPNT2, BTBD19, C1QTNF8, CACNA1B, CACNB4, CACNG2, CACUL1, CADM3, CALML4, CALN1, CAMKK1, CAMTA1, CAP2, CASZ1, CBFA2T3, CCDC182, CCM2L, CCND3, CCT6B, CDC42EP3, CDCA7L, CDCP1, CDH13, CDH17, CDH5, CDIN1, CDKN3, CDON, CELSR1, CEP170B, CEP43, CFAP221, CHD6, CHMP4C, CHRM3, CHST15, CHSY1, CIAO3, CIB1, CIROZ, CLDN11, CLEC16A, CLPTM1, CNNM2, CNPY1, CNTN4, COL13A1, COL17A1, COL1A1, COL22A1, COL23A1, COL4A2, COL5A1, COL5A3, CORIN, CORO1A, CORO1C, CPNE3, CPSF4L, CPT1C, CR1L, CRELD1, CRELD2, CRMP1, CRTAC1, CRTC1, CRYBA4, CSF2RB, CST7, CTIF, CTNND2, CTRB1, CTSZ, CUEDC1, CUL4A, CYB5A, CYB5D2, CYP26C1, CYSTM1, CYTH1, DCUN1D2, DEFB115, DENND1A, DENND2B, DGCR8, DHFR, DHRS12, DHX8, DLGAP1, DLGAP3, DNAH3, DNAI2, DNAJB2, DNAJC16, DNM2, DNMBP, DOCK2, DOCK3, DOCK5, DOCK9, DOK6, DPP6, DPYSL2, DROSHA, DSCAML1, DTX1, DUSP7, DYNC1I1, EBF2, EDEM3, EEFSEC, EEIG1, EGF, EHMT1, ELFN2, ELMO1, ELP6, EMC9, EML3, EN2, ENG, ENOSF1, ENPP6, EPB41L4B, EPHX1, ERICH1, ESR2, ETV3L, ETV5, EVC2, EXOC2, EZH1, FAM170A, FAM178B, FAM53A, FANK1, FBRS, FBXL19, FBXO27, FCGBP, FCGRT, FGF14, FGFR2, FGFR4, FGFRL1, FGGY, FHAD1, FILIP1L, FMN2, FOXI1, FOXK1, FOXL1, FRK, FRMD4A, FSHR, FYN, GABRB3, GAD2, GAS7, GCC1, GDI2, GEMIN6, GET4, GGA3, GID8, GJD4, GLI2, GLI3, GLIS1, GLOD4, GNA11, GNA12, GNA14, GNAL, GNAO1, GNG13, GNG4, GNG8, GNL2, GPR153, GPR68, GPX3, GRAMD1B, GRB10, GRHL3, GRIK2, GRK6, GSE1, GSTM2, GTF3A, GTF3C1, GUCD1, H3C4, HABP4, HAUS4, HCN4, HDAC11, HDAC4, HIP1, HIP1R, HK2, HMX1, HR, HSBP1, HTRA1, HTRA3, ID2, IFNGR1, IGDCC3, IGF1R, IGSF9B, IKZF1, IL17C, IL2RB, ITGA6, ITGB5, ITPR2, JAG2, JAML, JARID2, JCAD, JPH3, KALRN, KAZN, KCNB2, KCNC4, KCNE3, KCNG1, KCP, KCTD19, KDM4C, KDR, KIAA0319L, KIAA1671, KIAA1755, KIAA2012, KIF13A, KIF1A, KIF26A, KLRK1, KMT2D, KRT77, KRTAP10-9, KSR1, LAMA1, LAPTM5, LARP4B, LASP1, LEFTY2, LELP1, LEPR, LEPROTL1, LHFPL6, LHX3, LHX5, LIMCH1, LIPC, LLGL2, LOC102723475, LOXHD1, LRCH1, LRP5, LRRC14B, LRRC27, LRRC47, LRRC71, LRRC72, LRRFIP1, LTBP2, LTO1, LYPD6, MACROD1, MAL, MARK4, MAST4, MB21D2, MC2R, MCM5, MCPH1, MDGA1, MED13L, MEI4, MEIOC, METRNL, MEX3B, MICAL3, MIF4GD, MITD1, MLC1, MLLT3, MPPED1, MRFAP1L2, MRPL28, MRTFA, MTLN, MTPN, MYH14, MYL10, MYO15A, MYO16, MYO7A, MYOCD, MYT1L, NACC1, NCAPG2, NDUFA11, NEBL, NEDD4L, NELL1, NEUROG1, NFATC4, NFIC, NFIX, NGFR, NHERF2, NHSL1, NHSL3, NKAIN4, NKX1-1, NME9, NMRK2, NMT1, NOVA2, NPC1, NPLOC4, NPPC, NPVF, NR1D1, NRG1, NRG2, NTRK3, NUF2, NUGGC, OASL, OBP2B, ODF1, OR1F1, OR4A5, OR56A3, OR6B3, OSBPL5, OTOF, OTOS, OVOL1, PACRG, PALM2AKAP2, PANX2, PAX2, PAX7, PBXIP1, PCBD1, PCBP3, PCED1B, PDE5A, PDILT, PDS5B, PDZD2, PHACTR1, PHACTR2, PHACTR3, PHF2, PHF24, PIP5KL1, PITPNM2, PKHD1, PKN1, PKP3, PLA2G2C, PLA2G6, PLCH2, PLCXD2, PLEC, PLEKHG4B, PLEKHO2, PLPP2, PLXNA1, PLXNA4, PLXNB1, PLXNC1, PMAIP1, PMEPA1, POLE, POLR2F, POMC, PP2D1, PPP1R13L, PPP2R2C, PPP2R2D, PRDM1, PRDM8, PREX1, PRKACB, PRKAG2, PRKCB, PRKCZ, PRKN, PRSS27, PRSS36, PSAP, PSD3, PSMD11, PTBP2, PTER, PTH2R, PTPN11, PTPRE, PTTG1IP, RAB19, RAB27A, RAB3GAP1, RAB40B, RAC2, RAD23B, RALYL, RAP1GAP2, RAPGEF1, RASAL3, RBFOX1, RBFOX3, RBM47, RBSN, RCSD1, RELA, RELT, REST, RETREG1, RFPL4AL1, RGCC, RGS6, RGS7, RHOA, RHPN1, RIMBP2, RIMS1, RIN1, RMDN3, RNF186, RPA1, RPL11, RPS6KA2, RXRA, SACK1F, SALL1, SART1, SATB2, SDK1, SEC61G, SECTM1, SERAC1, SERINC2, SERPINA5, SESTD1, SETBP1, SH3GL2, SH3PXD2A, SH3PXD2B, SHISA3, SHISA6, SHISA9, SHISAL1, SIM2, SIN3B, SIRAL2, SKI, SKIC3, SLC14A2, SLC19A1, SLC1A3, SLC1A7, SLC24A2, SLC25A15, SLC25A23, SLC25A48, SLC2A10, SLC2A6, SLC35D2, SLC35D4, SLC36A2, SLC38A12, SLC45A4, SLC4A7, SLC4A8, SLC5A10, SLC6A19, SLC6A9, SLC7A10, SLC9A9, SLF2, SLIT1, SMAD2, SMARCD3, SMIM38, SMYD3, SND1, SNTA1, SNU13, SNX1, SNX29, SP4, SPART, SPIB, SPOCK1, SPON1, SPON2, SQOR, SS18, SSBP3, ST6GAL1, ST6GALNAC1, STAB2, STAG1, STARD10, STARD13, STK33, STMN4, STN1, SULF1, SUMF1, SUMO2, SV2C, SYNE1, SYNGR4, SYNPO, TACC2, TAFA5, TAS1R2, TAS2R1, TAT, TBC1D22A, TBC1D24, TBCA, TBCD, TBX21, TCEA1, TEAD4, TENM2, TEP1, TEX29, TEX35, TFAP2C, TGFBR3, TIMCC, TIMP2, TLE3, TMED7-TICAM2, TMEM163, TMEM192, TMEM45B, TMEM94, TNIP1, TOX, TPSD1, TPTE, TRAF2, TRAK1, TRPM4, TRPM8, TSGA10IP, TSHZ2, TSPAN14, TSPEAR, TTC33, TTLL1, TTLL8, TTPA, TTYH3, TUB, TXNRD2, UBASH3B, UNC5A, UNCX, UPF1, USH2A, USP30, USP50, USP6NL, UTP6, VAC14, VDR, VEGFA, VRTN, VSX1, VWA3B, WDFY2, WDFY4, WDR17, WDR72, WFS1, WWOX, WWP2, XKR7, XYLT1, ZBTB40, ZBTB45, ZBTB5, ZDHHC2, ZFAT, ZFHX3, ZMAT4, ZMIZ1, ZNF148, ZNF407, ZNF536, ZNF568, ZNF644, ZNF714, ZNRF3, ZWINT

Column: media-2.xlsx-12_Cortex_Male_DMRs-geneSymbol
Genes (691): ABCB9, ABL2, ABR, ABTB3, ACKR3, ACOT7, ACTL7B, ACTL8, ACTRT2, ADAM33, ADAMTS17, ADAMTS2, ADAMTSL2, ADARB1, ADARB2, ADCY9, ADCYAP1R1, ADGRA2, ADGRB1, ADGRD2, ADGRE1, ADGRL4, AFAP1, AGAP1, AGAP3, AGPAT4, AHDC1, AJAP1, AK8, AKAP8, ALG10, ALPK1, ALPL, ANAPC10, ANAPC7, ANKHD1-EIF4EBP3, ANKRD17, ANKRD23, ANKRD33B, ANKRD62, ANKS1A, ANKS1B, ANO6, ANXA2, APBB1, APBB1IP, APOL4, ARHGAP20, ARHGAP26, ARHGAP31, ARHGEF17, ARHGEF19, ARHGEF6, ARNT2, ARPP21, ARSI, ASAP2, ASB18, ASCC3, ASIC1, ASPNAT, ASTN2, ATL2, ATP11A, ATP13A5, ATP2B2, ATP5MJ, ATP6V0A1, ATP6V1E1, ATRNL1, AZGP1, BANP, BARD1, BASP1, BAZ2B, BCL11A, BCL11B, BHLHA9, BICRA, BIN1, BIRC6, BMAL1, BNIP5, BPHL, BPNT2, BTBD19, C1QTNF8, CACNA1B, CACNB4, CACNG2, CACUL1, CADM3, CALML4, CALN1, CAMKK1, CAMTA1, CAP2, CASZ1, CBFA2T3, CCDC182, CCM2L, CCND3, CCT6B, CDC42EP3, CDCA7L, CDCP1, CDH13, CDH17, CDH5, CDIN1, CDKN3, CDON, CELSR1, CEP170B, CEP43, CFAP221, CHD6, CHMP4C, CHRM3, CHST15, CHSY1, CIAO3, CIB1, CIROZ, CLDN11, CLEC16A, CLPTM1, CNNM2, CNPY1, CNTN4, COL13A1, COL17A1, COL1A1, COL22A1, COL23A1, COL4A2, COL5A1, COL5A3, CORIN, CORO1A, CORO1C, CPNE3, CPSF4L, CPT1C, CR1L, CRELD1, CRELD2, CRMP1, CRTAC1, CRTC1, CRYBA4, CSF2RB, CST7, CTIF, CTNND2, CTRB1, CTSZ, CUEDC1, CUL4A, CYB5A, CYB5D2, CYP26C1, CYSTM1, CYTH1, DCUN1D2, DEFB115, DENND1A, DENND2B, DGCR8, DHFR, DHRS12, DHX8, DLGAP1, DLGAP3, DNAH3, DNAI2, DNAJB2, DNAJC16, DNM2, DNMBP, DOCK2, DOCK3, DOCK5, DOCK9, DOK6, DPP6, DPYSL2, DROSHA, DSCAML1, DTX1, DUSP7, DYNC1I1, EBF2, EDEM3, EEFSEC, EEIG1, EGF, EHMT1, ELFN2, ELMO1, ELP6, EMC9, EML3, EN2, ENG, ENOSF1, ENPP6, EPB41L4B, EPHX1, ERICH1, ESR2, ETV3L, ETV5, EVC2, EXOC2, EZH1, FAM170A, FAM178B, FAM53A, FANK1, FBRS, FBXL19, FBXO27, FCGBP, FCGRT, FGF14, FGFR2, FGFR4, FGFRL1, FGGY, FHAD1, FILIP1L, FMN2, FOXI1, FOXK1, FOXL1, FRK, FRMD4A, FSHR, FYN, GABRB3, GAD2, GAS7, GCC1, GDI2, GEMIN6, GET4, GGA3, GID8, GJD4, GLI2, GLI3, GLIS1, GLOD4, GNA11, GNA12, GNA14, GNAL, GNAO1, GNG13, GNG4, GNG8, GNL2, GPR153, GPR68, GPX3, GRAMD1B, GRB10, GRHL3, GRIK2, GRK6, GSE1, GSTM2, GTF3A, GTF3C1, GUCD1, H3C4, HABP4, HAUS4, HCN4, HDAC11, HDAC4, HIP1, HIP1R, HK2, HMX1, HR, HSBP1, HTRA1, HTRA3, ID2, IFNGR1, IGDCC3, IGF1R, IGSF9B, IKZF1, IL17C, IL2RB, ITGA6, ITGB5, ITPR2, JAG2, JAML, JARID2, JCAD, JPH3, KALRN, KAZN, KCNB2, KCNC4, KCNE3, KCNG1, KCP, KCTD19, KDM4C, KDR, KIAA0319L, KIAA1671, KIAA1755, KIAA2012, KIF13A, KIF1A, KIF26A, KLRC4-KLRK1, KMT2D, KRT77, KRTAP10-9, KSR1, LAMA1, LAPTM5, LARP4B, LASP1, LEFTY2, LELP1, LEPR, LEPROTL1, LHFPL6, LHX3, LHX5, LIMCH1, LIPC, LLGL2, LOC102723475, LOC107985303, LOXHD1, LRCH1, LRP5, LRRC14B, LRRC27, LRRC47, LRRC71, LRRC72, LRRFIP1, LTBP2, LTO1, LYPD6, MACROD1, MAL, MARK4, MAST4, MB21D2, MC2R, MCM5, MCPH1, MDGA1, MED13L, MEI4, MEIOC, METRNL, MEX3B, MICAL3, MIF4GD, MITD1, MLC1, MLLT3, MPPED1, MRPL28, MRTFA, MTCL3, MTLN, MYH14, MYL10, MYO15A, MYO16, MYO7A, MYOCD, MYT1L, NACC1, NCAPG2, NDUFA11, NEBL, NEDD4L, NELL1, NEUROG1, NFATC4, NFIC, NFIX, NGFR, NHERF2, NHSL1, NHSL3, NKAIN4, NKX1-1, NME9, NMRK2, NMT1, NOVA2, NPC1, NPLOC4, NPPC, NPVF, NR1D1, NRG1, NRG2, NTRK3, NUF2, NUGGC, OASL, OBP2B, ODF1, OR1F1, OR4A5, OR56A3, OR6B3, OSBPL5, OTOF, OTOS, OVOL1, PACRG, PALM2AKAP2, PANX2, PAX2, PAX7, PBXIP1, PCBD1, PCBP3, PCED1B, PDE5A, PDILT, PDS5B, PDZD2, PHACTR1, PHACTR2, PHACTR3, PHF2, PHF24, PIP5KL1, PITPNM2, PKHD1, PKN1, PKP3, PLA2G2C, PLA2G6, PLCH2, PLCXD2, PLEC, PLEKHG4B, PLEKHO2, PLPP2, PLXNA1, PLXNA4, PLXNB1, PLXNC1, PMAIP1, PMEPA1, POLE, POLR2F, POMC, PP2D1, PPP1R13L, PPP2R2C, PPP2R2D, PRDM1, PRDM8, PREX1, PRKACB, PRKAG2, PRKCB, PRKCZ, PRKN, PRSS27, PRSS36, PSAP, PSD3, PSMD11, PTBP2, PTER, PTH2R, PTPN11, PTPRE, PTTG1IP, RAB19, RAB27A, RAB3GAP1, RAB40B, RAC2, RAD23B, RALYL, RAP1GAP2, RAPGEF1, RASAL3, RBFOX1, RBFOX3, RBM47, RBSN, RCSD1, RELA, RELT, REST, RETREG1, RFPL4AL1, RGCC, RGS6, RGS7, RHOA, RHPN1, RIMBP2, RIMS1, RIN1, RMDN3, RNF186, RPA1, RPL11, RPS6KA2, RXRA, SACK1F, SALL1, SART1, SATB2, SDK1, SEC61G, SECTM1, SERAC1, SERINC2, SERPINA5, SESTD1, SETBP1, SH3GL2, SH3PXD2A, SH3PXD2B, SHISA3, SHISA6, SHISA9, SHISAL1, SIM2, SIN3B, SIRAL2, SKI, SKIC3, SLC14A2, SLC19A1, SLC1A3, SLC1A7, SLC24A2, SLC25A15, SLC25A23, SLC25A48, SLC2A10, SLC2A6, SLC35D2, SLC35D4, SLC36A2, SLC38A12, SLC45A4, SLC4A7, SLC4A8, SLC5A10, SLC6A19, SLC6A9, SLC7A10, SLC9A9, SLF2, SLIT1, SMAD2, SMARCD3, SMIM38, SMYD3, SND1, SNTA1, SNU13, SNX1, SNX29, SP4, SPART, SPIB, SPOCK1, SPON1, SPON2, SQOR, SS18, SSBP3, ST6GAL1, ST6GALNAC1, STAB2, STAG1, STARD10, STARD13, STK33, STMN4, STN1, SULF1, SUMO2, SV2C, SYNE1, SYNGR4, SYNPO, TACC2, TAFA5, TAS1R2, TAS2R1, TAT, TBC1D22A, TBC1D24, TBCA, TBCD, TBX21, TCEA1, TEAD4, TENM2, TEP1, TEX29, TEX35, TFAP2C, TGFBR3, TIMCC, TIMP2, TLE3, TMED7-TICAM2, TMEM163, TMEM192, TMEM45B, TMEM94, TNIP1, TOX, TPSD1, TPTE, TRAF2, TRAK1, TRPM4, TRPM8, TSGA10IP, TSHZ2, TSPAN14, TSPEAR, TTC33, TTLL1, TTLL8, TTPA, TTYH3, TUB, TXNRD2, UBASH3B, UNC5A, UNCX, UPF1, USH2A, USP30, USP50, USP6NL, UTP6, VAC14, VDR, VEGFA, VRTN, VSX1, VWA3B, WDFY2, WDFY4, WDR17, WDR72, WFS1, WWOX, WWP2, XKR7, XYLT1, ZBTB40, ZBTB45, ZBTB5, ZDHHC2, ZFAT, ZFHX3, ZMAT4, ZMIZ1, ZNF148, ZNF407, ZNF536, ZNF568, ZNF644, ZNF714, ZNRF3, ZWINT

Column: media-2.xlsx-14_RepNewBlood_SexComb_DMRs-ENSEMBL; media-2.xlsx-14_RepNewBlood_SexComb_DMRs-geneSymbol
Genes (44): ACTN4, ADGRA2, BCL11B, CARMIL2, CCNQ, CD1D, CDC42BPB, CFAP126, CFAP251, COL23A1, CPT1C, CTIF, DPY19L1, ERCC6, GK, GSTM5, HFM1, HHIPL1, HTRA1, KCNJ18, KLHL13, LDLRAD2, LEF1, LHX6, MKRN3, MYO1F, OR4C46, PCSK5, POMT1, PRAF2, PTPRQ, RAB24, RFPL2, RFPL4B, RGS12, RIMBP2, RIPPLY3, SPNS3, SPTBN2, SV2C, TACC1, TEAD4, TFRC, TNFRSF19

Column: media-2.xlsx-16_RepNewBlood_Male_DMRs-ENSEMBL; media-2.xlsx-16_RepNewBlood_Male_DMRs-geneSymbol
Genes (109): ACSS1, ACTN4, ADGRA2, AKAP12, ALG10, ALG10B, ANP32A, ARAP1, ATP8B3, BCL11B, BIN3, BTNL9, CACNA2D4, CARMIL2, CCKBR, CCNQ, CD160, CD1D, CD28, CDC42BPB, CFAP126, CFAP251, CHLSN, CHSY1, CNTNAP2, COL23A1, COLEC11, CPT1C, CRBN, CSMD1, DGKD, DNAJB13, ENTREP2, ERCC6, FAHD2A, FRMD4B, GPN3, GRID2, GRM4, GSE1, GSTM5, HFM1, HHIPL1, HTRA1, IL1RAPL2, IL2RA, IRS2, KCNJ18, KLHDC4, KLHL13, LBH, LDLRAD2, LHX6, LRP8, MAP3K8, MEAK7, MKRN3, MTA3, MYO1F, NAALADL2, NPAS3, PCSK5, PDE4D, PDGFD, PIK3C2G, PLCG2, PLXNA4, POLE, POM121L2, POMT1, POTEB3, PRAF2, PRR16, PRR5-ARHGAP8, PRSS16, PTPRQ, PWWP3B, RAB24, RAB31, RARRES1, RASA3, RCSD1, RERE, RFPL2, RFPL4B, RGS12, RIMBP2, RIPPLY3, SDK2, SLC44A5, SPACA6, SPNS3, SPTBN2, SRGAP1, TACC1, TEAD4, TMEM121, TNFRSF19, TP53TG3, TRIM49, TSPAN3, UBR2, URB2, VWA1, WWOX, ZBTB40, ZNF41, ZNF716, ZWINT

Column: media-2.xlsx-18_NewBloodReplicatedLoci-Unnamed_3
Genes (52): ADAMTS2, ADARB1, ADARB2, AGMO, ANKRD33B, ARX, BCOR, BMP7, CASZ1, CENPVL3, CHRM1, CNTNAP2, CSGALNACT1, DLG3, DYNC2H1, ELF4, ESRRG, EXD3, FCGBP, GALNT2, GLI3, HOXB1, IGLL1, KIF16B, KIRREL3, LANCL3, LASP1, LRRTM4, MANBA, MAP2, MICALL2, MYT1L, NPTX1, NTRK1, OPCML, PCDH11X, POTEB3, PRDM16, PRPS1, PTPRN2, RRBP1, SDK1, SEM1, SEMA4D, SLC1A7, SLC4A10, SLC9A8, STARD8, TAS1R2, TBX18, WNT5B, ZNF716

Column: media-2.xlsx-19_NewbornBlood_TDfemaleTDmale-ENSEMBL
Genes (103): A1BG, ADRA2A, APOA5, BARHL2, BMP7, C10orf53, C10orf67, CCDC158, CCDC177, CCNP, CDH22, CEP170B, CES1, CHRD, CNTNAP1, COA6, CPN1, CPXM1, CRISP2, CRYL1, CYP1B1, CYP2E1, DBX1, DCHS2, EBF4, EIF5, ERICH1, FAM53A, FRG2B, GALR3, GCK, GLI4, GPR78, HLX, HOXC4, IFNL4, ISM1, KAT6B, KREMEN2, LTBP4, MESP1, MLNR, MOS, MYO18B, NKX6-1, NUCLEOLIN, OOEP, OSBPL2, PDE10A, PDE4DIP, PFN3, PIP4K2A, POM121L2, PPFIA3, PPP1R3G, PRDM1, PRR23A, PRR23C, PRSS16, PRSS36, PTPRN2, PXDNL, RBM24, REM1, RGPD2, RIPPLY3, RLF, RNF168, RYR1, SAMD9, SGCA, SHB, SHISA8, SLC16A12, SLC25A48, SLC35D3, SLC4A10, SOD3, SOX10, SP6, ST8SIA2, STK10, SYT5, TCF20, TEAD3, TEX261, TLX2, TMEM18, TMEM232, TRABD2B, TRIM64B, TRIM7, TSSK6, TUBA3E, UBE2G2, UNCX, USP35, VPREB1, ZNF541, ZNF696, ZNF837, ZPBP2, ZSWIM9

Column: media-2.xlsx-19_NewbornBlood_TDfemaleTDmale-geneSymbol
Genes (105): A1BG, ADRA2A, APOA5, BARHL2, BMP7, C10orf53, C10orf67, CCDC158, CCDC177, CCNP, CDH22, CEP170B, CES1, CHRD, CNTNAP1, COA6, CPN1, CPXM1, CRISP2, CRYL1, CYP1B1, CYP2E1, DBX1, DCHS2, EBF4, EIF5, ERICH1, FAM53A, FRG2B, GALR3, GCK, GLI4, GPHRB, GPR78, HLX, HOXC4, IFNL4, ISM1, KAT6B, KREMEN2, LTBP4, MESP1, MLNR, MOS, MTCL3, MYO18B, NKX6-1, NUCLEOLIN, OOEP, OSBPL2, PDE10A, PDE4DIP, PFN3, PIP4K2A, POM121L2, PPFIA3, PPP1R3G, PRDM1, PRR23A, PRR23C, PRSS16, PRSS36, PTPRN2, PXDNL, RBM24, REM1, RGPD2, RIPPLY3, RLF, RNF168, RYR1, SAMD9, SGCA, SHB, SHISA8, SLC16A12, SLC25A48, SLC35D3, SLC4A10, SOD3, SOX10, SP6, ST8SIA2, STK10, SYT5, TCF20, TEAD3, TEX261, TLX2, TMEM18, TMEM232, TRABD2B, TRIM64B, TRIM7, TSSK6, TUBA3E, UBE2G2, UNCX, USP35, VPREB1, ZNF541, ZNF696, ZNF837, ZPBP2, ZSWIM9

Column: media-2.xlsx-20_NewbornBlood_ASDfemaleASDma-ENSEMBL
Genes (378): A1BG, ABCA7, ABCC1, ACBD6, ACTN1, ADAM30, ADAMTS2, ADAMTSL2, ADAR, ADGRG7, AGPS, AHRR, ALG10, ALLC, ALOX12B, ALPG, ALPP, ALX4, ANKRD33B, ANKRD9, APOA5, APOB, AQP7B, ARHGEF15, ARHGEF28, ARMC2, ASPNAT, ATG3, ATOH8, ATP6V0A1, ATP8B3, BARHL2, BNIP3, BRF1, BTNL9, BZW2, C10orf53, C10orf67, C10orf90, C1GALT1C1L, C2orf81, C3, C4orf50, C8orf33, C9orf152, CACNA1A, CACNA2D3, CACNG2, CACNG4, CAMK2N1, CASZ1, CBLN2, CCDC152, CCDC158, CCDC177, CCDC57, CCNP, CD177, CD40, CDHR3, CDK11A, CDX1, CERS4, CFAP126, CIDEA, CLCN3, CLN6, CLVS1, CNTN5, CNTNAP1, CNTNAP2, COA6, COBL, COL13A1, CPXM1, CPXM2, CREB3L1, CREBZF, CRIM1, CRIPTO, CROCC, CRTC1, CRYL1, CSF3R, CTNNA2, CWH43, CXCL12, CYP1A1, CYP1B1, DAB2IP, DAGLB, DBX1, DDX10, DIO3, DIS3L2, DLX4, DMBX1, DMRT2, DMTN, DND1, DPEP1, DPPA5, DUSP4, DYNC1I1, EBF4, EEF1A1, EFNA1, EHMT1, EIF5, ENO1, ENPP6, EPB41L4B, ERICH1, ETV1, EXOSC2, EXT1, FAM163A, FAM53A, FBXO17, FGF12, FGF3, FGFR2, FMN1, FOXD4L5, FOXQ1, GABRA5, GABRB3, GADD45A, GALNT9, GC, GCK, GCSAML, GFPT2, GGT7, GIP, GLI4, GLRX3, GLTPD2, GNG13, GPR45, GPX6, GRIK4, GRIN1, GRM8, GTF2A1L, H1-0, H3C6, HAPLN4, HCN1, HLX, HNF1A, HOXC4, HSF4, HUNK, IFNL4, IGDCC4, IGFBP2, IRS2, IRX1, ISM1, ITK, JAG2, KCNF1, KCNJ18, KCNN3, KIAA0040, KIF12, KIRREL1, KLHL26, KRT81, LAMB3, LARGE2, LEP, LHX8, LHX9, LMX1B, LRAT, LRCOL1, LRRC4B, LRRTM4, LSP1, LTBP4, MACROD1, MAN2B1, MANBA, MATN4, MEAK7, MED16, MEIS1, MESP1, MIS18BP1, MLNR, MOS, MPV17L, MSI1, MYO18B, MYT1L, NARS2, NCR2, NCS1, NDUFS6, NFATC1, NFATC2, NFIX, NHP2, NKX6-1, NLGN2, NLRP12, NMU, NPAS1, NRXN2, NSD1, NTF3, NTRK1, NUP58, OBP2B, OLFM1, OLIG2, OLIG3, OPCML, OR1F1, OR2C3, OR4C46, OSBPL11, OTOG, PAFAH1B1, PCDHB10, PCDHB11, PDE10A, PDE4A, PDGFA, PDIK1L, PER3, PFN3, PGBD5, PGGHG, PGM5, PICALM, PIP4K2A, PKNOX2, PLAC8, PLAT, PLCXD3, PLEKHB2, PLS1, PNMA8B, POM121L2, POMC, POTEA, POTEB2, POTEB3, POU4F2, PPFIA3, PPP1R3G, PRDM1, PRDM16, PRDM8, PRRX2, PRSS16, PRSS22, PRSS36, PTGR3, PTTG1IP, PWWP2A, QPRT, RADIL, RANBP6, RARG, RASGEF1A, RASGEF1C, RASGRF2, RBFOX3, RBM24, RBPJL, RCC2, REM1, RETN, RETREG2, REX1BD, RFPL2, RFX2, RGPD2, RGS20, RIPPLY3, ROCK1, RPLP1, RWDD1, S100A13, SAMD11, SCCPDH, SEC61B, SELENOP, SHANK1, SHISA3, SIM1, SIRAL2, SLC12A4, SLC16A12, SLC25A19, SLC35D3, SLC36A3, SLC39A4, SLC44A2, SLC4A10, SLC6A18, SLC9C1, SLFN5, SMAD3, SOD3, SP4, SPACA1, SPDYE3, SPESP1, SPMAP2, SPSB1, ST18, ST8SIA2, STK31, STMN3, STOX2, SYT2, SYT5, TAFA3, TAS1R2, TBX1, TBX20, TBX4, TDRP, TEAD3, TEKT4, TEX101, TEX261, TEX29, TFCP2L1, TFEB, TIFAB, TIGIT, TLX2, TMEM163, TMEM255B, TMEM278, TPSD1, TRIM49C, TRIM74, TRPM2, TSNARE1, TSSK6, TTYH3, TUBA3E, TWIST1, ULBP1, USP35, USP42, UTP11, UXS1, VAPA, VAV3, VPREB1, VSTM2L, WDR41, WNT10A, WNT7A, WWOX, ZBTB38, ZBTB40, ZCCHC2, ZDBF2, ZNF423, ZNF536, ZNF678, ZNF696, ZNF716, ZNF718, ZNF727, ZNRF4, ZPBP2, ZSWIM9, ZWINT

Column: media-2.xlsx-20_NewbornBlood_ASDfemaleASDma-geneSymbol
Genes (382): A1BG, ABCA7, ABCC1, ACBD6, ACTN1, ADAM30, ADAMTS2, ADAMTSL2, ADAR, ADGRG7, AGPS, AHRR, ALG10, ALLC, ALOX12B, ALPG, ALPP, ALX4, ANKRD33B, ANKRD9, APOA5, APOB, ARHGEF15, ARHGEF28, ARMC2, ASPNAT, ATG3, ATOH8, ATP6V0A1, ATP8B3, BARHL2, BNIP3, BRF1, BTNL9, BZW2, C10orf53, C10orf67, C10orf90, C1GALT1C1L, C2orf81, C3, C4orf50, C8orf33, C9orf152, CACNA1A, CACNA2D3, CACNG2, CACNG4, CAMK2N1, CASZ1, CBLN2, CCDC152, CCDC158, CCDC177, CCDC57, CCNP, CD177, CD40, CDHR3, CDK11A, CDX1, CERS4, CFAP126, CIDEA, CLCN3, CLN6, CLVS1, CNTN5, CNTNAP1, CNTNAP2, COA6, COBL, COL13A1, CPXM1, CPXM2, CREB3L1, CREBZF, CRIM1, CRIPTO, CROCC, CRTC1, CRYL1, CSF3R, CTNNA2, CWH43, CXCL12, CYP1A1, CYP1B1, DAB2IP, DAGLB, DBX1, DDX10, DIO3, DIS3L2, DLX4, DMBX1, DMRT2, DMTN, DND1, DPEP1, DPPA5, DUSP4, DYNC1I1, EBF4, EEF1A1, EFNA1, EHMT1, EIF5, ENO1, ENPP6, EPB41L4B, ERICH1, ETV1, EXOSC2, EXT1, FAM163A, FAM53A, FBXO17, FGF12, FGF3, FGFR2, FMN1, FOXD4L5, FOXQ1, GABRA5, GABRB3, GADD45A, GALNT9, GC, GCK, GCSAML, GFPT2, GGT7, GIP, GLI4, GLRX3, GLTPD2, GNG13, GPR45, GPX6, GRIK4, GRIN1, GRM8, GTF2A1L, H1-0, H3C6, HAPLN4, HCN1, HLX, HNF1A, HOXC4, HSF4, HUNK, HYDIN, IFNL4, IGDCC4, IGFBP2, IRS2, IRX1, ISM1, ITK, JAG2, KCNF1, KCNJ18, KCNN3, KIAA0040, KIF12, KIRREL1, KLHL26, KRT81, LAMB3, LARGE2, LEP, LHX8, LHX9, LMX1B, LOC102724207, LOC105379278, LRAT, LRCOL1, LRRC4B, LRRTM4, LSP1, LTBP4, MACROD1, MAN2B1, MANBA, MATN4, MEAK7, MED16, MEIS1, MESP1, MIS18BP1, MLNR, MOS, MPV17L, MSI1, MTCL3, MYO18B, MYT1L, NARS2, NCR2, NCS1, NDUFS6, NFATC1, NFATC2, NFIX, NHP2, NKX6-1, NLGN2, NLRP12, NMU, NPAS1, NRXN2, NSD1, NTF3, NTRK1, NUP58, OBP2B, OLFM1, OLIG2, OLIG3, OPCML, OR1F1, OR4C46, OSBPL11, OTOG, PAFAH1B1, PCDHB10, PCDHB11, PDE10A, PDE4A, PDGFA, PDIK1L, PER3, PFN3, PGBD5, PGGHG, PGM5, PICALM, PIP4K2A, PKNOX2, PLAC8, PLAT, PLCXD3, PLEKHB2, PLS1, PMS2, PNMA8B, POM121L2, POMC, POTEA, POTEB2, POTEB3, POU4F2, PPFIA3, PPP1R3G, PRDM1, PRDM16, PRDM8, PRRX2, PRSS16, PRSS22, PRSS36, PTGR3, PTTG1IP, PWWP2A, QPRT, RADIL, RANBP6, RARG, RASGEF1A, RASGEF1C, RASGRF2, RBFOX3, RBM24, RBPJL, RCC2, REM1, RETN, RETREG2, REX1BD, RFPL2, RFX2, RGPD2, RGS20, RIPPLY3, ROCK1, RPLP1, RWDD1, S100A13, SAMD11, SCCPDH, SEC61B, SELENOP, SHANK1, SHISA3, SIM1, SIRAL2, SLC12A4, SLC16A12, SLC25A19, SLC35D3, SLC36A3, SLC39A4, SLC44A2, SLC4A10, SLC6A18, SLC9C1, SLFN5, SMAD3, SMIM35, SOD3, SP4, SPACA1, SPDYE3, SPESP1, SPMAP2, SPSB1, ST18, ST8SIA2, STK31, STMN3, STOX2, SYT2, SYT5, TAFA3, TAS1R2, TBX1, TBX20, TBX4, TDRP, TEAD3, TEKT4, TEX101, TEX261, TEX29, TFCP2L1, TFEB, TIFAB, TIGIT, TLX2, TMEM163, TMEM255B, TMEM278, TPSD1, TRIM49C, TRIM74, TRPM2, TSNARE1, TSSK6, TTYH3, TUBA3E, TWIST1, ULBP1, USP35, USP42, UTP11, UXS1, VAPA, VAV3, VPREB1, VSTM2L, WDR41, WNT10A, WNT7A, WWOX, ZBTB38, ZBTB40, ZCCHC2, ZDBF2, ZNF423, ZNF536, ZNF678, ZNF696, ZNF716, ZNF718, ZNF727, ZNRF4, ZPBP2, ZSWIM9, ZWINT
